Source: Rummagene, which extracts columns of genes from supplementary tables. Genes are given as human symbols even where the study used another organism, and not in the table's order.

Genes (18): HLA-DOA SLC39A8 IGFBP7 C1QB KREMEN1 COL9A2 TMT1B DYSF GRB10 SULT1B1 PLAC8 MS4A4A RNASE2 GCNT1 FCER1A PLD4 IMPDH2 TRAPPC6A
Column: mmc1.docx-3-ID
Caption: Multimedia component 1

Genes (18): POLR1E ADM CD63 FKBP5 CACNA2D3 RAB13 TGFBI AP1S2 PPARG GAS6 C1QA ITGA7 LDHA IDH1 DRAM1 TPPP3 MAP4K1 ALCAM
Column: mmc1.docx-3-ID_1
Caption: Multimedia component 1

Genes (16): RNASE3 DPEP2 KIF22 PFAS C1RL FZD5 BCL11A TNFSF8 SCD IRAG1 EEF1A1 B4GALT5 ELANE EIF4A2 ME1 EXOC6
Column: mmc1.docx-3-ID_2
Caption: Multimedia component 1

Genes (46): CAMK1D TNFAIP6 IL10RB MS4A4A FPR2 ELMO2 CCND3 KLHL2 DRAM1 AQP9 FAM135A FCER1A RNASE3 LILRA6 RUNX1 GBA1 AGFG1 SULT1B1 CD82 PGD TMT1B S100A12 ALCAM IGFBP7 ITGA7 CD63 GYG1 GSR CYP19A1 VAT1 ALOX5AP PPARG S100A9 TNFSF8 SLC39A8 PHC2 ADM S100A8 RNASE2 GRB10 LDHA FZD5 E2F2 B4GALT5 ARPC1A ACSL1
Column: mmc1.docx-4-Symbol
Caption: Multimedia component 1

Genes (45): FLVCR2 SWAP70 ITGAM ARHGEF10L ALDH1A1 CTSB SLCO4A1 FLOT1 GNS KREMEN1 RPS6KA5 CDYL2 RNASE1 SLC26A8 MS4A3 TEX2 NR1D2 H2AJ LRG1 FKBP5 RETN TTC3 ACOX2 MYO10 SERPINB1 ASGR2 ASPH APBB1IP VWA5A CD4 ATP6V1C1 FPR1 SLC9D1 PLAC8 TARBP1 SAMSN1 RAB13 DACH1 HLA-DPB1 MALT1 ADAM9 C1RL DYSF PLD4 RABGAP1L
Column: mmc1.docx-5-Symbol
Caption: Multimedia component 1

Paper: PMC10764267
